Paper: PMC7293310
Source: Rummagene, which extracts columns of genes from supplementary tables. Genes are given as human symbols even where the study used another organism, and not in the table's order.

Column: 41467_2020_16179_MOESM9_ESM.xlsx-Table10_H3k36me3_WT24h_vs_SET24-Unnamed_9; 41467_2020_16179_MOESM9_ESM.xlsx-Table10_H3k36me3_WT24h_vs_SET24-Unnamed_10; 41467_2020_16179_MOESM9_ESM.xlsx-Table10_H3k36me3_WT24h_vs_SET24-Unnamed_12
Caption: catalytically inactive Nsd1N1918Q mutant (Fig. 8d). Of genes with significantly increased binding of GATA1, **7**  Supplementary Data 7
Genes (115): WDR38, SHISA5, DKC1, SOS2, FBRSL1, CEP164, RNF128, PLAUR, GRIK5, CDKL4, NOX1, POLR3K, TNFRSF21, XKRX, NXPE2, SLC22A23, ZBTB16, PRNP, MRPL16, NME7, KCNA4, PLAG1, PARVG, LYST, DACH1, B3GALT4, GPHN, PFDN6, FGF2, DNLZ, OSBPL1A, CERK, FER, VPS45, PDPK1, ANKRD44, DOP1B, TNFSF4, KIF26B, MFAP2, COL4A6, RBMS1, ARHGAP23, NXPE4, ZNF850, STK3, NDRG1, DUSP10, CTDSPL, PPP2R2B, MPP1, LAPTM5, CABYR, GFOD1, TNS1, CIMIP2A, SAMD5, POPDC2, STX3, ABCB10, MYH10, LRP1B, ABHD6, NUP133, PDE7B, DGLUCY, TNFAIP2, SFXN4, PRELID2, CARD9, SCAMP1, RPS18, ANXA2, ART4, MAP3K5, VPS52, USP54, DENND10, RPL35, RHOBTB1, WDR46, PCCA, STK32C, VCPKMT, PRND, NNT, CDIN1, EFNA5, ELL2, NEDD9, CDC42BPA, UBA7, EDA2R, DENND6A, RGS1, INKA1, PTPRS, ACOD1, PPP1R9A, KCTD5, RGS14, NTN4, CLTB, UGT8, CELF4, ZC3H10, SLC38A1, SBK1, CHCHD5, PXYLP1, RADX, TUBB4B, FNBP1L, ITPR2, PALD1

Column: 41467_2020_16179_MOESM10_ESM.xlsx-TableS11_H3k27ac_WT24h_vs_SET24-Unnamed_9
Caption: interactions of GATA1 by ChIP and IP-MS after 24 h of induced differentiation (Fig. **8**)  Supplementary Data 8
Genes (59): FAM131A, ART4, ITPRIPL2, PLXNC1, ITGB2, TLE4, LHFPL2, IGF1R, SETD4, TMCC1, BATF, ACSS2, SIK3, NXPE2, MAP3K5, CYBA, ZNF580, GPAM, ANKRD44, CD80, CD33, UBASH3A, CSF2RA, PAX6, TTC23, ITGB3, GSK3B, SERPINF1, KANK1, PCBD2, PPM1H, SLC25A16, ATP9A, SH3RF1, MGA, UQCC1, FBXO9, ELOVL5, WDFY4, DNA2, NXPE4, P4HA2, CELF4, SCAI, CD82, CARD9, ENG, NEK11, CYB561A3, SP110, SREBF2, CCDC92, PRELID2, UGT8, LIN54, CEP128, SPAG9, DNMT3A, ADGRA3

Column: 41467_2020_16179_MOESM10_ESM.xlsx-TableS11_H3k27ac_WT24h_vs_SET24-Unnamed_10; 41467_2020_16179_MOESM10_ESM.xlsx-TableS11_H3k27ac_WT24h_vs_SET24-Unnamed_12
Caption: interactions of GATA1 by ChIP and IP-MS after 24 h of induced differentiation (Fig. **8**)  Supplementary Data 8
Genes (60): FBXO9, WDFY4, SH3RF1, TTC23, PLXNC1, NEK11, ELOVL5, SP110, ANKRD44, UBASH3A, ART4, CD82, BATF, PAX6, UGT8, CD33, NXPE4, SIK3, UQCC1, TLE4, LHFPL2, CSF2RA, CYBA, ITPRIPL2, ZNF580, CEP128, CYB561A3, ATP9A, PCBD2, ACSS2, SPAG9, SLC25A16, LIN54, SERPINF1, NXPE2, CCDC92, DNMT3A, FAM131A, P4HA2, DNA2, SCAI, CELF4, PPM1H, TMCC1, MGA, ITGB3, ENG, SETD4, IGF1R, CARD9, GSK3B, MAP3K5, GPAM, ADGRA3, PAK6, ITGB2, CD80, KANK1, SREBF2, PRELID2

Column: 41467_2020_16179_MOESM8_ESM.xlsx-Table_S9_GATA1_WT24h_vs_SET24-Unnamed_9
Caption: found increased occupancy of GATA1 at over 3000 sites in the genome overlapping with 13**6**  Supplementary Data 6
Genes (1226): DIPK1A, TMEM116, TXNL1, NSMAF, ITGA4, ABCG4, TMEM95, PACS2, IL4R, CHURC1-FNTB, SUSD1, KIAA0586, MRPL35, NEDD4, HSPA12B, DENND2D, GLRX5, TRIM26, SLC5A11, AKIRIN1, STK24, ZBTB25, SIDT1, LIPE, DCUN1D1, ALDH18A1, KIAA0232, DAAM1, TLE4, CCNL2, CYP17A1, PPAT, BORCS5, INPP5B, BMP2K, DGKD, PABPC4, USP49, ERP44, PITPNM1, WNT3A, SDSL, NAV2, LEPROT, SLC6A9, ASNSD1, ALS2, HPF1, CCDC25, VASP, RTBDN, NDUFS8, ARF5, ZBTB1, RPA1, PLEKHO2, CSF3R, DENND2C, GLT8D2, TP53RK, PRUNE2, TBC1D2, POFUT1, FBXO9, SRPK1, FIRRM, CEPT1, ERMP1, GAS2L3, ST3GAL1, RAB5C, PARP6, NCKIPSD, CLN8, FOXN2, HACD2, ADAMTSL5, EIF2AK1, TFDP1, REV1, ATP6V1C1, DMXL1, AIG1, UBLCP1, NFKB1, TRPV2, BCAS2, ELF1, ATRN, METTL23, GATC, CRTC3, ANKH, SMIM1, KLHL11, SMPDL3B, DOP1B, TAF12, ZDHHC6, CLIC4, MARCHF8, TMEM184A, INPP4B, GNAI2, UBC, PSMD5, TARBP1, TRAPPC14, TSPAN32, GADD45A, TXNDC11, IMMP2L, FBXL17, SLC43A3, GNA14, CREG1, NOTCH2, DAPK1, TMEM168, AQP9, FAH, SNAPIN, SYNJ1, ZNF121, ABCB10, SASH3, CDCP2, MGLL, KLF7, RAB6B, KCND1, DENND1A, CTNNA1, RMC1, CREB1, ADAT1, DCLRE1C, RAG2, FUBP3, PDZD7, LMNB2, PRKCA, SHKBP1, ARID1A, PKLR, TSC2, HMBS, CLEC16A, RNF216, RBKS, TMEM208, SERTAD1, ZDHHC20, RIPPLY3, SREBF2, STEAP3, SLC12A4, CAPN1, DEXI, RYR1, AIP, SNX16, AMDHD2, PLEK, PRKCE, RUFY3, AGO2, AP2A1, KCTD21, ZFYVE27, ALKBH4, RSPRY1, BRD10, ATAD5, AZIN1, BRI3BP, GPR161, EXT1, BRMS1L, SPACA9, TMEM120B, STOM, MTSS1, TOM1L1, GDA, PIK3CB, AK7, APEH, GAPDHS, FAM241A, BOLA3, MMEL1, LMO4, CDC42EP3, OTUB2, BLM, GLIPR2, CTSF, ARL3, AS3MT, OIP5, BRPF3, TNS3, SORBS1, BIRC2, AQP8, RGS12, NRIP1, GFRA4, DFFA, SGPL1, SCUBE2, UROS, RET, EEF2K, HS6ST1, PRORP, FBXO10, SEH1L, RAPGEF1, RBM6, ZBTB37, R3HDM1, PDIA2, COL5A1, EDRF1, SHMT2, APOLD1, NSMCE1, CHST11, PPOX, LDLRAP1, MRPL11, AGBL5, ZBTB21, PTPN2, PLCB2, CCR9, CTSD, DNAJC11, STRADA, CCDC97, IER5, SLC41A3, SLC8A2, MED13L, ASAP1, LY6G6D, S1PR4, RUNX1, TREML4, SLC25A45, VPS13D, ZFP36L2, SHF, THAP4, TAB3, PDLIM1, MBOAT2, TSPAN33, SDK2, FRRS1, FBXW8, C11orf65, RIPOR1, ZMIZ1, DYNLL1, INCENP, UBAP1, CDC6, FHIT, MGAT5, AP5S1, SLC7A7, VWA7, HIC2, COMMD1, CRACR2A, SLC39A6, ARRB1, ATP6V0C, ATG14, ABCC4, CLGN, NUP160, ZNF608, NECAP2, WDR7, PSTPIP2, PFKM, BCL2L13, ARK2N, AK8, CARS1, PPM1B, CENPV, TBCEL, ADCY4, INTU, RANBP3, PEAK1, ARPC5L, ATXN7L1, ROGDI, PREP, KCTD10, CPD, ZFPM1, DRG1, GPR146, TRAPPC9, NCKAP5L, LTBP2, CDKL1, VPS13C, IFNGR2, HTR2A, PCNX3, XPR1, TRMT10C, ZSWIM7, ELL2, MKNK1, DUSP8, PAQR7, AKT1, NOL4L, MTMR3, MFSD2B, GANAB, RCOR1, CAPN2, S1PR1, NSD3, REXO5, ABI1, FAM117A, SAMSN1, ADIPOR2, PLEKHA2, CAPN15, USP39, PCID2, KCNN4, IFTAP, PNPO, KANK1, AP2A2, STN1, ZCCHC7, KEL, ADGRA3, KIDINS220, EP400, FBF1, ZC3HAV1, BIN3, DHRS11, PDE6A, SLMAP, STK11, SLC16A10, PTPRE, EZH2, TUT7, MLKL, TMBIM1, EIF2S3B, BPGM, CERS1, ABAT, NPTN, PPP2R5C, SPOPL, BICRAL, RGS6, KCTD14, GATA1, VCL, MAST4, SPECC1, MYLK3, CDC42EP2, RNF44, TACC1, LRP1, ASIC4, ACO2, PCDH12, CABIN1, CCDC93, LRBA, TIAM1, P3H2, SPIRE1, AHI1, CHLSN, UBASH3B, SIL1, XPNPEP1, MYO1D, SCAI, EIF4EBP1, TGFB1, ZNF48, CBFA2T3, ARHGAP39, SLC12A9, CORO1C, LZTFL1, APLF, TSPO, CCDC12, PYROXD2, SPHK1, C1orf198, UAP1L1, ADIPOR1, CABLES2, GNPTAB, AKAP8L, PKHD1L1, TDRD3, NONO, TNNT1, MIDEAS, BBX, PLD3, BRWD1, CEP83, TAF1C, TMEM86B, BCL2L1, FERMT3, SLC48A1, ANKRD61, PIK3CD, PTTG1IP, ATP6V0A1, TOP3B, RABGAP1L, NUSAP1, B4GALT1, AFG2A, HECTD2, PARVB, SNX3, DNAAF1, RMP64, EXOSC1, SORD, PTPRJ, MYH9, RCN1, TMEM140, AICDA, SOX6, KIT, PPP6R2, WIF1, PKD1, DDHD1, UGGT1, CUX1, RAB43, NDEL1, ZDHHC19, MFN1, CYTH3, GAREM1, IFRD2, AGPAT4, PAN2, DCAF7, STAT2, ASB17, KCMF1, HECTD4, NAB1, SLFN14, NCOA7, ZFYVE1, ARMC1, PNMA1, C2orf68, USP7, TSPO2, NCLN, IP6K3, ANKRD44, COX10, HAUS2, CLMN, CDK6, PIP5K1B, FHDC1, BCL11A, TMEM63C, NMNAT3, SMIM5, VWA5B2, FAN1, CARNMT1, UBAC1, TMEM258, ZBTB46, LRRC8C, LRRC20, NUDT7, DCHS1, PDZD2, DISP1, BBS9, CALM2, EPS8, SGMS1, GYPC, DAXX, CNR2, TTC39A, TBC1D2B, THRAP3, LDB1, SDCCAG8, MBP, TMEM59, DYNC2I1, EED, PPARD, OSBPL1A, DEPDC5, CTAGE6, ABHD16A, IQSEC1, TIMM13, VOPP1, RALB, IMPACT, TBL1XR1, ICA1, PRKDC, RRAGA, SCD, TNFRSF21, DROSHA, EIPR1, A3GALT2, SLC46A3, STX3, NRG3, DAZAP1, SLA2, SHQ1, VWCE, FXN, FNBP1, APEX2, MTA3, PNKD, CD200R1, TNRC6B, NTN5, TP53, TMC2, EXOC7, SLC22A3, COQ7, RBL2, BTAF1, SYVN1, KDELR2, HPS4, RBM19, GPS2, REC114, FOXJ3, CSPP1, RAB6A, CBR4, TP53BP1, RABEPK, LARS1, CLDND1, CLASRP, RUSF1, FRMD5, FBXO34, ADISSP, GOLPH3, EMILIN2, GCC1, SLC38A10, ESPNL, DAPK2, HTT, USP33, PLEKHA4, IL10RB, NHLRC2, DGLUCY, GRAMD1C, IFT80, ART4, ASNS, TTLL1, XPO7, EIF5A, VPS37B, PRSS50, TEX2, PFKFB3, CALHM2, IFT57, SPTA1, PPRC1, ATAT1, HYAL3, MTCL2, MARF1, HK1, MYO5B, SIPA1L3, ATP8A1, PLIN2, RAB3IL1, AAK1, NCK1, TRIO, TNK2, CPEB4, PFDN5, SEPTIN11, RAP1B, SMPD4, TTYH3, AMPD3, PLXNC1, PKIG, BAG2, PPIP5K2, PAN3, DAPP1, CNNM2, CELF4, COPS6, SUFU, THADA, PPP1R10, ATMIN, TSLIG1, BLTP3B, PIGK, LGALS1, ITSN2, GALNT10, CD47, AGRP, CCDC6, CDS2, GP9, ROM1, MAPRE1, EIF4H, CNTNAP1, RPS6KC1, RAB26, EEF1D, GTF3C2, XPO5, LEMD3, ST3GAL6, CES2, IPPK, PRKAB1, ANKRD33B, PIEZO1, ADCY9, ALAS2, MAPRE2, ATG10, CARM1, ERI2, NRF1, SUGP2, SVIL, RPRD1B, TESMIN, TNK1, ATP6V0D1, SELENBP1, CACNA1C, SIK3, FRS2, PRDX3, DCAF6, CCDC47, GRTP1, TBK1, METRNL, DOHH, ATOSB, CLTA, ARHGDIB, SIGLEC15, ANKRD27, DMTN, BCL2L11, ARSG, NFIA, WDFY3, SHOC2, MARK2, TTC7B, SETD7, TRAF4, ST3GAL5, EPHB1, TMEM14C, STX7, SMARCA2, POLR3H, SIPA1, PCYT1A, ARHGDIG, CHMP5, ANAPC16, VMP1, LYL1, MLLT3, TAPT1, MPRIP, UBR3, FAM78A, TBR1, ARV1, MIMS2, MRPS28, SYNGAP1, CACNA1A, LIPC, MARCHF10, MIEF1, HARS1, CCND3, RHOF, ACER2, TPH1, SEC23IP, CENPH, PCED1B, BNIP2, CHRDL2, SERTAD2, NRAP, FUCA2, FIG4, RMDN3, GCLC, MTHFD1, IGF1R, CEP120, NIPA1, SS18L2, PPFIA1, DSTYK, VPREB1, TBC1D14, ACVRL1, GSG1L, ARVCF, OSBPL11, ZDHHC14, UXS1, TRIM25, C5AR2, ZNF217, KCTD11, C1orf116, PMM1, CLDN10, GPHN, TPM1, VPS36, AFF1, TBXAS1, ST3GAL2, FGF2, CD59, LRRC39, PARP11, MVB12B, ACSL4, CLPTM1, RBL1, ZDHHC5, GDF3, LGALS3BP, RFTN1, SPTB, ZNF32, PITHD1, LY6G5C, KLF5, ANK1, NXF1, SEPTIN1, NXPE4, TULP4, RALGAPA1, PANK1, UBA7, ARID2, DPP8, GP1BA, HYCC1, CORO2A, CLCN2, CTSE, ST6GALNAC3, SLC43A1, ACSL5, HEMGN, COMT, ACMSD, BSN, KANSL1, TYK2, TMEM101, WIPF1, HERPUD1, TNRC18, CDC45, SRXN1, NISCH, SLC40A1, DCTN6, CRLF3, ZNF878, SUPT3H, ATP5MF, CTBP1, CMIP, FBXO5, VRK1, CREM, APOF, DYM, TRIM10, NFE2, ERI3, ART1, RPL35, NHEJ1, HOOK3, TXNRD2, NCOA1, RNGTT, PRIM2, HERC1, TET1, UBA2, CCDC186, FEN1, FKBP8, TFR2, ALG9, STK17B, LYRM1, LPCAT1, ATG9A, TFB1M, ZNFX1, GNA12, NFYC, RAB27B, NSF, NFIX, COG4, UBE2L3, MATCAP2, SRP72, PLCB4, FTO, TRIM59, VPS50, SOAT2, PLAGL2, SYNE1, PSD, DHCR24, RHBDD1, PHF13, NARS2, ZER1, TNNC1, BTRC, LFNG, MYO18A, BMAL1, DISC1, EIF3J, KLF1, RP9, UCHL3, C2CD3, SH3GLB1, RBM20, SSBP3, CD80, UTP23, MOSMO, ARMC9, ULK2, SLC7A5, PPP2R5A, LRPPRC, PTPRA, EML3, DDHD2, CCDC57, HAGH, PACS1, CCDC191, PPP1R12C, TADA3, CDA, ABCF2-H2BK1, IRGM, METTL16, ACHE, MAP7, AFMID, BCL2, SEMA4B, UAP1, PPP1R37, NEK8, TKT, B9D2, HDAC11, MGST3, YPEL1, ZFAND6, BANP, LLGL2, TMEM245, WWP2, MSI2, PGAP6, CCM2, PIK3AP1, GLMP, VPS8, MGAT4B, NUP98, RHOG, JMJD6, ASCC1, EHD1, NPRL3, DPY19L1, KALRN, TRIM56, PPP1R15A, KLHL25, DGCR2, EXOC4, IL1B, GOLGB1, ERAL1, HSDL1, MRPL48, CCDC88C, ORC2, ZNF263, TAB1, FKBP4, QRICH1, TRAK2, CAPN5, ZC3H18, TTC23, DNTTIP1, PNKP, RCAN3, SLC22A8, DAAM2, MICALL2, CACNG2, GYPE, NCOA2, PPP4R3B, YPEL5, FNIP2, ACACA, MESD, POT1, FPGS, HSCB, KXD1, INTS6L, MED20, SH3D19, PKD2L2, CCNG2, ATF6, GNL2, TMEM131L, SMAD3, MAPK8IP3, TMEM231, ST3GAL4, BLMH, SBNO2, HMG20A, KMT5A, PRDX2, EVI5, IP6K2, ILF3, DTD1, PLEKHA6, PARP14, TREX1, ACTN4, ATP5IF1, ABCA3, IDE, SYNGR1, TMEM278, TMOD3, HIPK2, PPP6R1, NCOR2, VPS13B, LDLRAD1, CFAP45, PNPLA6, GCNT1, MTHFD2, RECQL5, CLASP1, PDE4D, SAMD14, SLC3A2, TANGO2, PIGG, RNF220, GFAP, SMTNL1, CAPZB, FAM163A, BTBD9, ARHGEF40, QTRT2, TMCC2, TMEM9, UBE2L6, MOB3A, TUBB1, CREBL2, TMEM135, DOCK5, RNF40, CFAP119, COP1, SHLD1, RANBP10, ANKRD12, UBP1, REXO1, RAC2, APBB1IP, IPO11, MAN1A1, SMARCC1, MINDY3, KCNK5, FLI1, ENG, USP24, FADS2, DLST, ITGA5, NPLOC4, SERGEF, TTC13, WNT5B, IRAG1, MICAL3, ZNF146, CEP70, AFF4, CYBRD1, WIPI2, CSGALNACT2, GPAM, LYRM9, GTF2A2, ZFR, SLC11A2, PPP4R3A, SEPTIN8, STAG1, CCDC62, TFDP2, SSH2, MTMR12, RHCE, NTN4, SFXN3, LCP1, ACSM3, RALGAPA2, CCDC32, LRP5, MAP2K5, TRIM15, PTPN14, SP140, HEG1, STK25, PUM1, NHSL3, KANTR, USP40, PDP2, PKM, IRAK3, AMBRA1, NPC1, RICTOR, ZFP62, N4BP2, MMS22L, PPP1R9B, CISD1, UBE2O, PANX1, EEFSEC, CDK12, PRKCQ, CUL4A, USP15, DCUN1D3, ZDHHC16, COMMD9, HDAC1, AGPAT5, FOXO3, TNFAIP2, ACSL1, PON2, CHCT1, DCPS, ESF1, CRYZL1, NEURL1B, FBXO40, ARID1B, BARD1, OBSCN, AHSA1, CDH2, ZEB1, ARHGAP17, UGT8, ITSN1, PACSIN2, LRWD1, MTA2, MED12L, COL23A1, TBCK, TMEM131, TRIM14, AP1B1, INPP5D, ABTB2, PGGT1B, HSPBP1, NADK2, ZNF609, EIF5, ZNRF2, AFG3L2, LRP6, FUCA1, MARCHF2, VIPAS39, KCNE3, CTU1, CITED4, ISG15, B3GNT2, JARID2, RYBP, NT5C2, SAMM50, DPF2, NUDT21, CCZ1B, C21orf58, TRAF7, ENDOD1, ABHD2, PLA2G12A, BABAM2, CMC1, EXOC6, PBRM1, PLPBP, ZFTRAF1, GLCCI1, VAMP8, COA7, HACE1, HERC4, GNAT2, KPNA1, KHDC4, PIGL, KMT2B, SLC9A1, ST7, METTL18

Column: 41467_2020_16179_MOESM8_ESM.xlsx-Table_S9_GATA1_WT24h_vs_SET24-Unnamed_10; 41467_2020_16179_MOESM8_ESM.xlsx-Table_S9_GATA1_WT24h_vs_SET24-Unnamed_12
Caption: found increased occupancy of GATA1 at over 3000 sites in the genome overlapping with 13**6**  Supplementary Data 6
Genes (1226): TXNL1, ZBTB46, UBLCP1, GYPC, SLC43A1, UGGT1, BANP, MFSD2B, ACSM3, KIAA0586, ESF1, BIN3, ERMP1, ZDHHC20, TAF1C, HSCB, METRNL, HSPA12B, SH3D19, ACHE, MTMR3, CDC45, GCNT1, PARP14, SEMA4B, SLC9A1, LRBA, LDLRAP1, CCDC12, ARMC9, SMPDL3B, DDHD2, TMEM9, OSBPL1A, KCNE3, ATAT1, UBE2L3, RABEPK, LRRC8C, ADISSP, STN1, ZNF263, PIGG, EML3, DNTTIP1, ABTB2, GNAI2, ANKRD61, CTSF, STK17B, TMEM245, PIP5K1B, MGAT5, TMEM184A, ARV1, DMTN, LYL1, RBM6, CERS1, SLC39A6, SLC16A10, SNX3, PANX1, SEPTIN11, ACTN4, SLC7A5, TOP3B, TMEM135, PKD2L2, WDFY3, TNK2, SS18L2, LYRM1, NTN4, JMJD6, RTBDN, LRP6, ST3GAL2, CDKL1, TFR2, SHLD1, GNA12, PPM1B, SMIM1, PPP1R37, REXO1, TRIM56, HEG1, IP6K3, NCOA7, DOP1B, EMILIN2, CCDC93, CRTC3, CTNNA1, ZBTB25, DIPK1A, SERTAD1, ZNF608, TBL1XR1, TADA3, AZIN1, ANKRD33B, PNPLA6, PANK1, DENND2C, FIRRM, CPD, HPS4, USP24, LRRC20, MINDY3, TFDP2, TNS3, DAPP1, NTN5, RAB5C, IMMP2L, NHSL3, ZFP36L2, KLHL11, CITED4, ARF5, TRAPPC14, CACNA1A, FAM241A, CLN8, ALAS2, LCP1, SCUBE2, BIRC2, UBAC1, AHI1, SPACA9, CLASP1, AKT1, VWA7, CDK6, CLIC4, GANAB, PIK3CB, B9D2, STX3, AFG3L2, ABI1, CCDC47, MAN1A1, USP49, PLEKHO2, BCL2, RUFY3, TBK1, CNTNAP1, ABCG4, ADIPOR1, TMEM86B, PACS2, TRAF4, HACD2, CES2, UBC, RMC1, TET1, ACSL4, BICRAL, DNAAF1, DCUN1D3, GP9, MAPK8IP3, NFYC, CTBP1, KMT5A, CTU1, TUBB1, CLEC16A, TREX1, PNKP, TNNT1, NCKIPSD, SPOPL, ARK2N, THADA, AMBRA1, SLC12A9, ASB17, RCN1, VWCE, SORD, CYP17A1, ATOSB, TMEM131L, ELL2, CNR2, ARID1A, MSI2, NSMAF, PSMD5, SLC25A45, KDELR2, PCNX3, DGKD, CALM2, KHDC4, PPP1R10, PNMA1, ST3GAL5, PPP2R5A, CDS2, EVI5, BLM, CAPN1, MLLT3, FOXN2, VPS37B, GNAT2, PPFIA1, RAB26, PITHD1, TNRC6B, NDUFS8, IFT57, LRWD1, ZBTB21, CCNL2, GTF2A2, NADK2, BTRC, BTBD9, ACO2, NUDT7, ALG9, SRXN1, RYR1, SPECC1, TTC39A, UCHL3, PFKFB3, S1PR4, CUX1, IRAG1, ZNRF2, SYNGAP1, AAK1, TSPO, PHF13, SCD, HS6ST1, CHURC1-FNTB, MED12L, RAC2, RNGTT, MOB3A, ILF3, APOLD1, NIPA1, MTA2, ALKBH4, VPS13B, TRMT10C, UBR3, CAPN5, PUM1, ARID1B, MYH9, MGLL, TMEM120B, VOPP1, ZFYVE27, STK25, AMDHD2, HERC1, CYTH3, MTA3, ZMIZ1, RHOG, ATAD5, SHF, OIP5, QTRT2, CELF4, HEMGN, HACE1, TKT, RCAN3, CORO1C, FBXL17, TPM1, UBAP1, PLXNC1, MYLK3, FPGS, ADGRA3, PPP6R2, UAP1L1, ACER2, PDIA2, BRD10, DROSHA, CEP120, GNL2, ANAPC16, CHLSN, SYVN1, SBNO2, SEPTIN8, CEP83, PDE4D, EED, LGALS1, SLC5A11, RGS6, TRIM25, TRAK2, ABHD2, TMCC2, SLFN14, RMP64, LY6G5C, ZC3HAV1, HECTD2, BPGM, HMBS, CCDC88C, KLF5, CLDND1, TANGO2, CABIN1, PPP6R1, LFNG, ICA1, DHRS11, DTD1, TGFB1, BOLA3, ART1, CSGALNACT2, YPEL1, RAB27B, FTO, CREG1, STAG1, CUL4A, TEX2, GPS2, APLF, NSD3, ACVRL1, QRICH1, TMEM116, CAPN2, PARVB, MIDEAS, AQP9, ENG, CFAP45, TPH1, RBL1, PDZD2, ANKH, NCOA1, ZBTB37, DCAF7, BARD1, ATP5IF1, EXOC4, LDB1, FHDC1, KCTD21, EEFSEC, KIAA0232, TAF12, CLMN, JARID2, FAM117A, GTF3C2, KLF7, TARBP1, NT5C2, NRG3, HECTD4, CALHM2, CPEB4, PRKCA, NUP98, ANK1, SDSL, BMAL1, RABGAP1L, VPREB1, ZDHHC19, POLR3H, ERI3, CLDN10, DPY19L1, DHCR24, AICDA, ATMIN, TMOD3, TNRC18, SNAPIN, TP53RK, ADIPOR2, FNIP2, ABCA3, AMPD3, PON2, IPO11, FUCA2, MYO18A, IL4R, AIG1, CEP70, DGLUCY, INCENP, ARHGAP39, SUSD1, FNBP1, FKBP8, CREBL2, TYK2, PTPN14, STEAP3, ROM1, NXPE4, PRKDC, INPP5B, AKIRIN1, GLIPR2, HTR2A, IQSEC1, GOLGB1, MVB12B, EIF5A, TSPO2, PLAGL2, BNIP2, GLMP, ZFR, TMEM14C, ZDHHC16, TTLL1, SPIRE1, MIMS2, CMIP, FADS2, PIGK, CYBRD1, DISC1, VWA5B2, TREML4, PBRM1, CCR9, FGF2, ANKRD44, PIEZO1, RPL35, PRDX3, PGGT1B, ATP5MF, IP6K2, IFNGR2, SLC11A2, ST7, GSG1L, SIPA1, CLTA, SASH3, WIPF1, ASNS, SRPK1, ZDHHC5, TMEM258, BBX, NSF, POT1, FRRS1, ISG15, BLMH, BSN, GLRX5, BCL2L1, ATP6V0C, DDHD1, CTSD, LDLRAD1, CCM2, DENND2D, PTPN2, EPS8, NRF1, SLC48A1, RMDN3, SMARCC1, FAN1, GATA1, LYRM9, APEH, MAPRE2, FBXO5, FIG4, TAPT1, MAP2K5, GADD45A, KANK1, MLKL, GCC1, FLI1, RUSF1, RNF216, PIK3CD, CISD1, RSPRY1, SMTNL1, ARHGDIB, LRPPRC, FERMT3, CD47, NEURL1B, PTPRJ, TMC2, UBE2O, UBASH3B, MRPL48, SOAT2, IL1B, ESPNL, TNFRSF21, PRKCQ, TMEM278, NHLRC2, GPAM, MED20, MARCHF2, GOLPH3, FOXJ3, SIDT1, AFF4, RALGAPA1, SLC40A1, APEX2, KCTD10, ABCC4, GAS2L3, SHQ1, MAP7, FUBP3, EXOC6, DCUN1D1, DOCK5, PIK3AP1, CLGN, ZNF217, BCL2L11, TAB1, PCYT1A, PAN2, PMM1, SLA2, PPIP5K2, DCHS1, FRMD5, COP1, RGS12, CRLF3, SYNGR1, CD200R1, CCDC191, SNX16, IGF1R, APBB1IP, MTHFD1, GFRA4, CRACR2A, BABAM2, PDZD7, IDE, TBCK, ADCY4, CTAGE6, ACSL5, SVIL, MBOAT2, LTBP2, FAM163A, CHCT1, HK1, A3GALT2, PGAP6, MARF1, MGAT4B, PAQR7, HSDL1, ITGA5, PARP11, SREBF2, TLE4, HYCC1, XPO5, PSD, GATC, ZSWIM7, HAGH, RFTN1, GPR161, ALS2, KLF1, CNNM2, PAN3, GRTP1, IRAK3, S1PR1, STK11, ABHD16A, CREB1, INTU, MESD, REC114, NISCH, CLPTM1, MAPRE1, TMEM59, MTCL2, DEPDC5, ZEB1, TBC1D2B, IPPK, CARS1, TIAM1, SLC6A9, PRUNE2, DAAM1, ZNF878, NPC1, PLCB2, PRSS50, NCK1, EXT1, PCDH12, SUFU, ITSN2, NAV2, CSPP1, DCPS, MMEL1, ATP6V1C1, UROS, NDEL1, RHCE, LPCAT1, VPS13C, RIPOR1, FBXO34, SCAI, ARL3, BTAF1, GNA14, APOF, STX7, COG4, SHOC2, TTC13, AGO2, TBXAS1, CRYZL1, KIDINS220, CCDC25, ZDHHC6, FUCA1, EIF5, IMPACT, DCTN6, RBM19, BBS9, CBR4, TRAF7, FOXO3, SOX6, METTL23, PFKM, HYAL3, CAPN15, RET, TRIM26, SETD7, CORO2A, NUDT21, LIPC, CDC42EP2, SIL1, EP400, SMAD3, GYPE, RIPPLY3, STOM, HAUS2, RAP1B, PPP1R15A, CENPH, AGRP, ZC3H18, COL23A1, ATP8A1, PNKD, KCNN4, ARVCF, NEDD4, SMARCA2, TIMM13, PACS1, GP1BA, GRAMD1C, SLC12A4, P3H2, C1orf198, ASIC4, DOHH, ACMSD, NPTN, AQP8, CCND3, BAG2, DLST, TRAPPC9, FBF1, ABCF2, NXF1, TBR1, EIF3J, SEC23IP, RAB6B, BRWD1, SLC22A3, NFE2, ENDOD1, SLC46A3, SHMT2, IFTAP, GDF3, MFN1, ATF6, SIK3, CDH2, AS3MT, CREM, TFB1M, PLA2G12A, CARM1, FBXW8, NAB1, ABAT, ERP44, BLTP3B, MGST3, RPS6KC1, COQ7, PACSIN2, LY6G6D, SELENBP1, FKBP4, ZNF146, NUSAP1, CCDC32, TSPAN32, CAPZB, WNT5B, DPP8, PARP6, TRIO, TMEM101, LEPROT, EIPR1, WDR7, ATXN7L1, PNPO, SGMS1, ST3GAL1, TMEM140, LRRC39, PPARD, FAH, EXOC7, DAZAP1, XPO7, SAMM50, SDCCAG8, KEL, NPLOC4, CCZ1B, MTSS1, RNF220, COMMD9, ARSG, PKM, HDAC1, ZBTB1, METTL16, FBXO10, INTS6L, DNAJC11, TSLIG1, NUP160, EEF2K, SSH2, AP1B1, PCED1B, GLT8D2, CMC1, ARHGDIG, PPP4R3A, NCKAP5L, LEMD3, AFF1, HIPK2, RAB6A, DAXX, FXN, B3GNT2, TUT7, ASCC1, PRIM2, COMMD1, SLC22A8, RALGAPA2, ELF1, OSBPL11, DPF2, NONO, ZFYVE1, BCL11A, IL10RB, SLC8A2, SLC3A2, INPP4B, GAPDHS, EIF4H, EPHB1, OBSCN, ARRB1, PYROXD2, TTC23, RPRD1B, METTL18, HOOK3, ROGDI, AGPAT5, C21orf58, MARCHF8, RP9, RYBP, HPF1, LZTFL1, COX10, FEN1, MRPS28, GLCCI1, XPNPEP1, ADAMTSL5, PIGL, BORCS5, ZNF48, VPS36, SUPT3H, PLD3, THAP4, SIGLEC15, CTSE, R3HDM1, FHIT, SMPD4, TP53, NCOR2, TOM1L1, C5AR2, UAP1, VIPAS39, CHRDL2, IFRD2, CABLES2, PPP1R12C, CCDC97, ADAT1, ARHGEF40, EHD1, TMEM95, RALB, NRAP, N4BP2, DEXI, CEPT1, CCNG2, DRG1, ST3GAL4, UGT8, ZFTRAF1, SORBS1, THRAP3, KLHL25, RAB3IL1, KCNK5, KALRN, PKLR, LGALS3BP, ARID2, ATRN, RUNX1, RCOR1, ARPC5L, GNPTAB, IFT80, TRIM59, PKHD1L1, KANTR, PEAK1, HDAC11, PLEK, ACSL1, UBA2, KCTD11, AP2A2, RBL2, USP7, MICALL2, DENND1A, ZNF121, AP5S1, DUSP8, TFDP1, BMP2K, MOSMO, CLCN2, PLCB4, NPRL3, PRKAB1, GPR146, ZFP62, CCDC57, DFFA, PREP, CD59, ADCY9, CENPV, TNFAIP2, USP40, TULP4, DAAM2, SHKBP1, SYNJ1, TMEM168, STAT2, DSTYK, EIF2S3B, HIC2, TXNDC11, ARMC1, PCID2, ASNSD1, TMEM63C, PTTG1IP, SAMSN1, SPTA1, STK24, DCAF6, PKD1, CSF3R, REXO5, LMNB2, UBA7, SLC41A3, TACC1, NSMCE1, NMNAT3, AK8, TNK1, ZCCHC7, KIT, PABPC4, ZNF32, CLASRP, TMBIM1, PDE6A, NCOA2, ORC2, MBP, C11orf65, TSC2, PTPRE, KCTD14, LRP5, KANSL1, LARS1, SYNE1, PLEKHA4, GDA, TMEM131, SUGP2, SMIM5, SDK2, EEF1D, ST3GAL6, RHOF, USP15, COMT, FBXO40, PPOX, HTT, NOTCH2, PRKCE, FBXO9, HMG20A, ARHGAP17, NEK8, LRP1, TSPAN33, RNF40, BRPF3, UTP23, RPA1, ZFPM1, SPHK1, ATP6V0D1, AIP, RANBP3, LMO4, ANKRD27, MARCHF10, NFKB1, MAST4, USP33, VMP1, PPP1R9B, MATCAP2, MYO5B, AKAP8L, ERI2, TTC7B, EIF4EBP1, BRMS1L, CHMP5, TBC1D2, MMS22L, CACNA1C, ATG14, SAMD14, ULK2, PLIN2, SP140, RECQL5, CBFA2T3, CD80, TAB3, TRIM15, NFIX, NECAP2, CCDC186, AGBL5, ST6GALNAC3, UBP1, HARS1, ATG10, LLGL2, WWP2, SPTB, ITSN1, RANBP10, SEPTIN1, CCDC62, AHSA1, ZFAND6, AFMID, XPR1, PPAT, EZH2, REV1, PTPRA, NHEJ1, TDRD3, PLEKHA6, AP2A1, VRK1, GPHN, MARK2, POFUT1, TNNC1, DGCR2, CDCP2, KCND1, ATP6V0A1, RAPGEF1, CDA, WIF1, SLC38A10, PSTPIP2, PLEKHA2, NFIA, SSBP3, HERPUD1, RBKS, INPP5D, PRDX2, SERTAD2, MTHFD2, AK7, TMEM231, KXD1, ASAP1, TMEM208, SH3GLB1, GFAP, ACACA, LIPE, COPS6, ANKRD12, WIPI2, GAREM1, RAB43, VAMP8, CDC6, IRGM, CDC42EP3, ZNF609, FRS2, TRPV2, RICTOR, BRI3BP, DYNC2I1, SLMAP, DAPK2, OTUB2, COL5A1, DAPK1, NRIP1, CCDC6, MICAL3, C1orf116, IER5, HERC4, MYO1D, SGPL1, RBM20, COA7, KCMF1, SIPA1L3, WNT3A, ERAL1, RHBDD1, MED13L, GCLC, USP39, EIF2AK1, VPS13D, ZDHHC14, PLPBP, NOL4L, PPP2R5C, DCLRE1C, RAG2, SRP72, VPS50, NARS2, AGPAT4, YPEL5, PPRC1, ZER1, DMXL1, NCLN, C2CD3, CHST11, MRPL35, ART4, TXNRD2, RRAGA, TP53BP1, ALDH18A1, SEH1L, VASP, PPP4R3B, CARNMT1, GALNT10, EDRF1, DISP1, DYM, PITPNM1, TESMIN, VPS8, KMT2B, PFDN5, AFG2A, MTMR12, PRORP, TRIM14, KPNA1, TBCEL, UBE2L6, VCL, B4GALT1, TRIM10, SFXN3, MKNK1, ITGA4, BCAS2, PDLIM1, DYNLL1, BCL2L13, CFAP119, MRPL11, TBC1D14, MIEF1, EXOSC1, CDK12, SLC7A7, HSPBP1, STRADA, PDP2, ABCB10, ATG9A, PKIG, MPRIP, CACNG2, TTYH3, FAM78A, ZNFX1, C2orf68, UXS1, SLC43A3, SERGEF, RNF44
